Paper: PMC9398453
Source: Rummagene, which extracts columns of genes from supplementary tables. Genes are given as human symbols even where the study used another organism, and not in the table's order.

Column: elife-74207-supp8.xlsx-Sheet1-Gene
Caption: For the 13 cerebellar enhancers containing ASD-associated SNPs, we identified 12 predicted target genes (**Supplementary file 8**)  Gene targets for enhancers enriched with ASD variants from the GREGOR analysis.The second column indicates the group to which the gene belongs to in the SFARI gene database of ASD candidate genes. S: Syndromic gene category; 1: Category 1 (High Confidence); 2: Category 2 (Strong Candidate)
Genes (11): ERRFI1, NEDD4L, TMEM161B, CDK1, TAF5, PBRM1, TCF4, PAX6, DNAJC2, PHYHIPL, ZMIZ1
